Gene lists read by software from the paper's tables and supplementary files (Rummagene). Names were converted to human gene symbols, whatever the organism studied; row order is not kept.

Genes (427): CCN4, BACE1, CACNA1C, CLMP, FILIP1L, ZNF469, MEDAG, PDZRN4, COL6A1, ARSB, PKD2, SLC1A3, SLC8A1, ITGAV, IL16, GAS1, BGN, PREX1, PIEZO2, ST3GAL2, ITGA5, PRKG1, CD209, ANTXR1, COLEC12, SLCO2B1, COL3A1, RASGRP4, KCNK13, ANGPTL2, PMP22, CAVIN1, VASH1, BHLHE41, TNFSF4, S1PR3, DOCK11, SERPING1, PDLIM7, RECK, MSRB3, MMP2, CD4, APBB2, PDE1B, STARD8, GAS7, GLIPR2, PEAK1, CPXM1, GPC6, GNA12, FAM78A, DOK5, FBN1, CCIN, CD300C, TNFAIP6, ARHGAP31, TBC1D1, TRPV2, CTHRC1, DOCK2, P2RX7, SGCD, CSMD2, EFEMP2, COL5A2, MCAM, FCGR3A, AEBP1, TLR4, GNAI2, MYLK, DACT1, FMNL3, IL2RA, ZYX, CDH11, LIX1L, LILRA6, FPR3, FGD5, RAB3IL1, SPI1, LOXL3, PDGFRA, PCDHGA12, PRRX1, F2R, NEXN, VIM, JCAD, CD200, MRAS, C5AR1, FBLN2, SLIT2, DACT3, GPR84, CXCL12, COL11A1, GFPT2, ZEB2, RNASE6, KIRREL1, ITGA4, ALPK2, MXRA5, ITGAM, SIRPB1, DDR2, LHFPL2, PRR16, SLAMF8, ADAMTSL1, ETS1, NOX4, GPX8, FCGR2A, ASPN, LGALS1, TMEM255B, SHANK1, VCAN, MAP3K3, FMOD, DSE, SLC7A7, TMEM119, NCKAP1L, SEMA6B, ECM2, BICC1, SULF1, TMEM169, HIVEP3, PCDH12, SH2B3, SYT11, ADAMTS6, HEPH, FHL3, ADGRA2, FNDC1, EMP3, THBS1, SIGLEC9, DAB2, RUSC2, CCN2, PDGFRB, SSPN, SGIP1, CAMK1G, SIGLEC7, MPP1, PDZRN3, TGFB3, TIMP3, LATS2, IFFO1, SLC16A2, SIRPB2, CNRIP1, CYTH4, HEG1, NFAM1, RFLNB, GNG2, JPH2, VCAM1, CRISPLD2, MYL9, ZFPM2, COL4A1, SELPLG, LILRB3, CD14, HLX, P3H1, IL10RA, RASGRF2, SPARC, LRRC25, PGR, COL5A1, GIMAP8, DCHS1, ENPP2, DOCK10, ARHGEF6, HTRA1, MAFB, COL1A2, EMILIN2, WIPF1, LRRC32, MITF, IL7R, COL4A2, ANTXR2, LOX, FAP, TGFB1I1, RASA3, VGLL3, GYPC, EBF1, GJD3, PCDH18, ENG, PDCD1LG2, SCARF2, THY1, CORIN, TNS3, PHLDB1, GASK1B, CD93, ACTN1, CEP170, MFRP, ISLR, COL15A1, GPR68, INHBA, OLFML1, NCF2, MAN1A1, PLEKHO2, GIMAP4, JAM3, LRP1, MRC1, ENOX1, KCNMB1, BTBD19, ITGA11, FN1, IGSF21, CALD1, CD248, LILRB2, COL6A2, LPAR4, TMEM200A, CILP, POSTN, TMEM204, RHOJ, LAMA4, NRP2, MEF2C, PIK3R5, COL5A3, ITGA1, LTBP2, STX2, LCP1, LOXL2, NLRP3, SYDE1, SPON1, COL12A1, COL1A1, ZCCHC24, TSHZ3, FAM180A, STARD13, TIAM2, ISM1, KCTD12, JAZF1, THBS2, CD86, ADAMTS12, CMKLR1, ADAMTS2, SYNE3, FIBIN, ADAMTS5, GLIPR1, AXL, ENPP1, ITGB3, CSF1R, PIK3R6, ADAM12, ACVRL1, ADAM19, STAB1, NAV3, CD163, GAL3ST4, CCDC80, UNC5C, NAP1L3, PALM2AKAP2, LRCH1, HAS2, TIMP2, CLIC4, LZTS1, OSCAR, HRH2, DCLK2, LRRC15, ROR1, TGFBI, ANXA6, CSF2RB, EVC, GAB3, PLPP7, ADGRL4, CYBB, LHFPL6, BMP2K, DIPK2B, NLRC4, FAT4, VSTM4, VEGFC, RUBCNL, HTRA3, CD84, C3AR1, RAB8B, SIRPA, CCR1, LAIR1, PTGIR, ADAMTS9, GPR176, ZEB1, F13A1, CALHM5, MAGEL2, AP1S2, CTSK, C1R, FGFR1, KLHL4, LAPTM5, PCOLCE, C1QTNF1, MFGE8, GXYLT2, COL8A2, SLC36A1, QKI, CLEC11A, CSGALNACT2, FSTL1, BNC2, LAMB1, CD80, HAVCR2, GLT8D2, LILRB1, PRICKLE1, LRRC17, CHN1, PIK3CG, MRGPRF, IRAG1, GAS6, HIC1, FLI1, NETO1, MXRA8, PLXDC2, PLXNC1, FCGR2C, FPR1, CMTM3, ABCA6, CCN1, PABPC5, OLFML2B, ZNF521, KIAA1755, ZNF423, NID2, MPEG1, MRC2, TAGLN, EMILIN1, MYADM, SLA, RASSF2, RUNX1T1, APLNR, TMEM26, ENTPD1, PPP1R18, PDGFC, EPB41L2, EDNRA, TLN1, FERMT2, CCDC88A, SSC5D, PLXDC1, IGDCC4, LPXN, XYLT1, AKT3, LRRC8C, SAMHD1, CCR8, ADARB1, RCSD1, CDK14, CYSLTR2, MMP14, CLIP3, LIMS1, ACTA2, DENND2A, COL6A3, STK10, MMP16, PILRA, FYB1, LCP2
Column: NIHMS809364-supplement-12.xlsx-cor_RNA_EMTscore_lung-Gene

Paper: PMC5378666
